Paper: PMC9282887
Gene lists read by software from the paper's tables and supplementary files (Rummagene). Names were converted to human gene symbols, whatever the organism studied; row order is not kept.

Column: fonc-12-912065.nxml--Upregulated_Conserved_Genes
Caption: Another category of EMT related genes were also identified ( **Table 3**)  EMT genes significantly changed by TGF- β treatment only (but may not be changed at both time points)Gene SymbolNOTCH3PDGFAPDGFBSERPINE1SHHSMAD7SNAI1SNAI2TNFVEGFAVEGFCVIMWNT3WNT5AWNT7AWNT9A
Genes (14): AGPAT3 ANKS4B BLOC1S6 BMP6 DAG1 FOS GJB3 LRRC38 MMP10 PLXNA4 SOX8 STC1 SYTL3 VAV3

Column: fonc-12-912065.nxml--Unnamed_0
Genes (16): NOTCH3 PDGFA PDGFB SERPINE1 SHH SMAD7 SNAI1 SNAI2 TNF VEGFA VEGFC VIM WNT3 WNT5A WNT7A WNT9A
